Gene lists read by software from the paper's tables and supplementary files (Rummagene). Names were converted to human gene symbols, whatever the organism studied; row order is not kept.

Genes (9): FRMD8 VEGFA NTRK2 SIRT1 FOXO1 GAPDH CCND1 PRRT1 TFPI
Column: JSP2-8-e70066.nxml-TABLE_2-Gene

Genes (6): FRMD8 PRRT1 TFPI CCND1 NTRK2 FOXO1
Column: JSP2-8-e70066-s001.docx-1-mRNA

Paper: PMC11994230
